Paper: PMC11298935
Source: Rummagene, which extracts columns of genes from supplementary tables. Genes are given as human symbols even where the study used another organism, and not in the table's order.

Column: mmc2.xlsx-Sheet1-Table_S1_The_information_of_primer_sequences
Genes (16): SEH1L PIK3CA RPL11 RPL23 NDUFA10 CERS6 BUB1B CD74 ITGA9 NUP133 ITGAV RPL5 ATP5MC3 RPS3 CDC20 INPP5F

Column: mmc5.xlsx-Sheet1-Unnamed_4
Genes (1109): JARID2 TRAF2 PDCD10 BRCA1 PIGO AKR1D1 FOXO6 AP3D1 PFN2 CRK ATXN1 USP1 PARVB GCH1 NDUFA6 WDR48 CAPZB CDKN1C ANAPC5 ITPR3 ACTR3 AMACR RPS24 GNPTAB RPL12 CBLB NAGA FOXK2 CDKN1B CBX6 ESPL1 DGKD DMXL2 MVB12B PIGT SKP2 ACAP2 EPC1 VPS36 EOGT CAPZA1 HEXB TGIF2 SHC4 ATP5ME AHCY ACAT2 ARID2 YWHAG CCND2 LGMN BRIP1 PGAM1 NDUFV3 GSTK1 PI4KA PRKDC CTSC MORF4L1 RBL1 FGFR1 PRKACB RPL10A VPS26A CTNNA1 BICRAL BCORL1 PIGF AEBP2 PARVA NOTCH2 PLCD3 BMPR1A CHMP4C CCNB2 SEC24B LAMC1 RPL13 CYTH3 LAMP1 ESCO1 RPS6 PML PCK1 STT3B AGA ITGA1 ABI2 ORC1 PDPK1 EPS15L1 PIGQ WASHC5 HAO2 EPS15 C1GALT1 LAMB3 PTPRF OSTC PLK2 LTBP1 TGFBR2 MAN1B1 NFE2L2 ITGA3 PIK3R1 PIGK SMURF2 NDUFA8 PIP5K1A LAMA2 SYNJ1 SLX4 EPHX2 AADAT MAU2 ABL1 GRHPR ACSS2 CLTC NELFA HDAC1 ALDH5A1 HES5 YWHAQ COXFA4L2 TICRR MSN NDUFB3 RMI1 FOXO3 IMPA2 GCAT PIK3CD UBA52 DOCK1 MRPL23 SELENOS LAMA4 SNX1 BMP2 CHMP7 GALNT12 XYLT1 TCF7L1 MT-CO2 GNMT BCL2 GALNT4 ENAH ADAM17 PI4KB PDIA6 FGFR2 RGMA EVC BPNT2 FPGS MAML1 NDUFA10 DNAJC5 CAPZA2 SCIN ITGB5 WEE1 ASXL3 SEC23B SHMT2 OGDH TNC ANAPC7 RPL21 PTPRB ATIC PPP2CA NELFB IKBKB REV1 GSS PAK4 AKT3 SRC CSNK1A1 HOMER1 PDS5B MCM5 ABCA2 ATF6 RPS11 TGFB3 NDUFA13 INO80 RNF2 ARAP2 NDUFA11 PIGN TRIP13 JAG2 CAT CDC45 CBX2 CDK1 RAB8A ACTN1 SOD1 BCKDHB MAN1A2 MTMR1 PGAP1 ATP5F1B SMAP2 RPL38 FGD3 CD74 HCFC2 PARD6G ACSL1 DAO RAB11B ELL3 MT-ATP6 LAMP2 RPL7 PLK3 RPS7 ECI1 SOD2 SORT1 SMARCA1 RPL23A CCNA2 PPP1CC PIP4K2A IST1 GGA3 EME1 FLT4 GALNT10 NDUFS8 IDS GLB1 BICD2 CTSD HYI GGA2 ITGA6 FBXO32 MCM3 NCSTN PSAT1 ACADS APC CTBP1 ACO1 MRPL33 CDC16 UBE2D1 RAB11FIP5 APH1A ATP5MC2 LPAR4 FYN RPS3A ITGB3 ACTB LIPT2 ARSB RPS20 ATM RPL32 ALPL DBT FGF1 RBPJ PPP1R12B SEC62 FAN1 MYH9 RPLP2 B3GALT6 FGF2 BAZ2B SUFU HEY1 GNG12 HYAL2 NELFCD CLTCL1 B4GALT1 MRPL34 THBS3 ITGB4 LMO7 VCL ACOX2 HPD CDO1 PTPN1 E2F5 EIF2AK3 PIGW PIK3R2 GALNT18 POMT1 PCBD1 SERINC3 MGST3 DERL2 ID4 GCLM ARPC1A ASAP2 S1PR1 SPATA13 AP1M1 HEXA EZH2 PTPRJ AFDN PHC3 RPL8 RPL37A BMP4 RPS4X E2F1 TAT POGLUT1 FANCD2 MT-ND1 ATP5F1E ASAH1 HAAO TCIRG1 INHBA CTH FAHD1 MT-ND2 DNAJB11 ID3 REV3L FANCI LAPTM4A ITGB2 ARFGEF1 MRPS21 DGKE BAZ1B CAPN11 PRKCI CHMP6 GOT1 RAD51C MRPS12 NAGLU CHMP1A PIGU ID2 WASF1 MTMR4 MAML2 CAV2 EPN2 PECR KIF7 SMAD1 SMARCD1 IQGAP1 GNA12 PEX11A HMGCS2 PDGFRB PCGF5 PIKFYVE MRPS7 NAGPA TEX10 SPEN MT-ND4 PEX6 KMO PPP2R5E PDGFA MRPL21 MRPL16 KDR SEC61A1 RPL4 PDHX BOC RPS8 ACTR6 SMARCA5 GXYLT1 FEZ1 TFDP1 BUB3 BDKRB1 NDUFC1 FBRSL1 ACADM ARHGEF7 RBBP4 GPR161 EZH1 INHBB MAP3K5 TGIF1 PRKAA1 COL9A2 BIN1 SUCLG1 WASHC2C CDS2 RPL34 PIK3C2A RPL23 ABAT GPHN MT-ND5 GALNT16 PCGF6 GNS MLH1 SKIL HPGDS HADHA SMC3 RBL2 LDHD PIP5K1C RPS27A ARPC5 AP1S2 ALDH7A1 ARPC3 YWHAH RPL30 BCOR MRPL12 HGD HMGCS1 THSD4 FUCA2 RPL26L1 RPLP1 PIK3CB ACVR1 FN1 PPA1 WASHC1 GALNT5 PIP5K1B GALC LIMK2 SCUBE2 KAT2A EXTL2 NUP153 ARAP3 RUFY2 SLC17A5 CDC42 MYC MOSMO INPP5F FST HGF MRPL27 GLCE RPL5 WASF2 AMT ANAPC4 PAH PAK3 CTSZ FARP2 RAC1 DDOST IDO2 SNX2 ILK SEC31A NDUFV1 DECR2 MT-ATP8 DNAJC10 DMXL1 VPS4B ASXL2 NPC2 MOCOS RAB11A ARID1A NDUFB6 GALNT3 NUMB DGKZ MBD2 GXYLT2 ING3 RPL27A AGXT2 CALM1 PDS5A BAK1 LDHB KIF5C PHC1 CYFIP2 EDEM3 PHF6 CUL3 ATP5F1A ABCB9 DNM1 RFNG MRPL30 ACSF3 TELO2 MTMR2 MT-ND6 RAB35 MTHFD1 SFMBT1 GRK3 MAPK1 SAR1A PDGFC BAZ1A ARF3 SLC9A1 ALDH6A1 PLK4 ATP5MF PAK2 PRKCZ ATP5MG MT-CO3 JAG1 CBX8 UGGT1 SDHB HYOU1 ERN2 MRPS10 AGAP1 PFN4 ATP5PB COXFA4 FBXW11 NCOA7 PMVK EED TST RPL14 RPL6 TMSB4X ATRX XYLT2 AP2B1 THBS1 CXCR4 ERLEC1 ENTPD4 SNX4 SSR2 RPL35A IDH2 RAD21 PEX5 FOXK1 SPOPL PITX2 GAMT PAOX MTMR3 RAPGEF1 RPS27L PHF19 BUB1B ATXN3 CHD4 ACAA1 HAO1 MRPS16 RPL29 ITGB1 CDC7 NDUFA2 DERL1 VPS35 TOP3A AKT1 UGGT2 USP7 FLT1 DIAPH2 NDUFAB1 NCOR1 TFRC QDPR NDC80 GM2A AP3B1 RPS15 MDH2 LAMA3 HHAT MAT1A SCMH1 E2F3 CBX7 AP2A2 IDUA RPL3 CDON LAPTM4B GRK4 FAAP100 ACTN4 DCAF7 RPS28 HEYL MLLT3 SUZ12 ARHGAP5 MFSD8 BCAR1 MAP2K1 EP400 GALNT2 LIPA POFUT1 LAMA5 PDGFD MBTPS2 ROCK2 CCNT2 CHDH FGF16 F2R ATP5F1D MAML3 CANX WASL ACTL6A TLE3 CHRD RPS27 MAPK9 EGFR MBD5 ACOT8 TNFSF10 EMP1 ITGA2 ATP6AP1 SPP1 NIPBL ITCH PPP2R5D MYLK HADHB MEAF6 GLUL MRPL28 CCNB3 PIGG RPS5 SHMT1 SIN3A BLM INSR MRPL17 FANCL RSF1 MCCC2 RAB11FIP4 MCM4 SPR RPL36 KNL1 MCM2 ITPR1 RBBP7 NOTCH1 GRK7 PIK3C2B PTEN ASAP1 CTSA SYNJ2 FTCD ATP5F1C UBE2T GLA ZFYVE16 VAV2 INPP5D SH3KBP1 TLE2 CRKL SFMBT2 NDUFA5 RAF1 PHGDH KAT2B ACOX1 VPS26B MT-ND4L PEX1 GALNT1 SKI ZFYVE9 DMGDH MBTPS1 EPC2 BRAF SOS1 RRAS2 GLDC RPL19 RPL36A NDUFA7 MRPS9 LMAN1 KRIT1 ATP6V0C HIBADH SMAD6 SMARCC1 MYH10 GNPAT HS6ST1 TJP1 PSIP1 PARVG PTCH2 SSR1 EEA1 GIT1 TXNDC5 STAG2 NDUFA9 MTA1 DHH MGA PSPH SPG21 KYNU CTSS ACSS3 IQCE ARHGAP29 LRRC32 CCND3 MRPL19 AOX1 LAMB2 MANBA SCP2 EHD4 GALNT11 NDUFS4 ATP5PO MLLT1 IL4I1 DGKH CLN5 CDH1 EHHADH CBL MTMR8 NDUFC2 BMPR2 TDO2 ARID1B RHOA PCBD2 MT-CYB E2F4 GIT2 HMGCL LCOR GAA MRPL2 PIK3CA NDUFB9 SMAD4 MTA2 CDC14B BRCA2 MOCS1 GCSH CPT2 SH3GL3 PLK1 AP4S1 PHYH ERCC4 SHC2 CTNS JUN PNMT CUL1 GUSB RPL24 LFNG RPLP0 AP3M2 ACTG1 IGF1R CPSF6 BDKRB2 WFS1 COLGALT2 SACM1L TFDP2 FANCM DLL1 CAPN2 NDUFA12 ATP6V0D1 HDAC2 CDH5 NDUFV2 HS2ST1 CTSE INPP4A SDSL RPL37 ACVR2A RPN2 NDUFS5 GRK1 RPS3 ATP5MC1 PIK3C3 SIRT1 PLCD1 MDM2 MTMR6 VWF GALNT7 L3MBTL3 MRPS18C YAF2 STAG1 SMAD7 STK4 PPP1R12A MLYCD BCL2L11 EXTL3 NPC1 ATXN1L SMAD3 MTA3 RBSN PPP1CB CAV1 SMAD5 FGF9 ACAT1 CALM2 PIPOX ACTR2 ARPC1B ARHGEF12 BICD1 CRAT PIP4K2B FH CDS1 CTSH MRPL18 RAB4A MAGT1 PSEN1 PDIA4 POLH MFNG ORC2 BAP1 L3MBTL1 WDR7 MPPE1 RPS10 WDR5 STAM2 PLCE1 HMGCLL1 PLA2G15 TLN1 RPL17 ARF1 NDUFB8 MTHFR KDM2A EVC2 HSD17B4 HOMER3 XPO1 ADH1C CCND1 MTM1 RPS26 POMT2 LAMB1 PBRM1 B3GLCT DLST SEC63 PLD1 BPTF AP4B1 FBXO5 SOS2 PLCB4 PLCG2 RPL22L1 NFRKB MARCHF6 CTNNB1 RAP1B RPS14 ARSA CSNK1E ANAPC1 IDH1 USP45 HEG1 ATP5PD HACL1 IP6K1 AP1G1 NCOR2 SEL1L KDM2B MT-CO1 ACAP3 MET VPS45 GLO1 ECHS1 IGF2R ATP5MC3 ATP6V0A1 HOMER2 RB1 ZFYVE27 HIBCH AFMID TTK MGST2 ASXL1 MRPS11 YWHAZ ALDH8A1 IQSEC3 WASHC4 RELN RPL31 PXN CKMT1A PDGFB AP4E1 FZR1 VPS37A ITGB8 PTTG1 DNM3 BTRC NEO1 SSH1 MCM6 RPL35 NUDT12 DVL1 ITGAV HSPA4L ALDH9A1 NDUFB2 ITGA10 CDK6 TGFB2 GALNS RPL15 CBX3 MRPS2 GSK3B RPS17 CYFIP1 SERINC5 MT-ND3 PLCB2 RGCC ATP5PF LIAS ARHGEF6 ASAP3 ERN1 KIF5B RPL9 DGKQ AP1M2 GOT2 RAB22A PRKAG2 AFF4 AUH SSR3 MTF2 CKAP4 FAH INPPL1 POLN CXCL12 TLE4 IQGAP3 ECI2 CDC23 KLF2 PMS2 BMPR1B SCARB2 NDUFS7 CCNE1 MRPS15 EP300 PSEN2 MTHFS FER NECTIN3 SMARCC2 RUFY1 PTPRM CCNT1 GABARAPL1 NDUFS2 CENPS MAP1A ARAP1 ERO1A GSTZ1 CHMP4B NDUFB1 PIGA ANAPC2 KIF3A ATR ITPK1 ZYX ATP6V0A2 C1GALT1C1 NCKAP1 SNX6 EXT2 DIAPH3 GRK2 BAZ2A RMI2 CTNND1 CCNG2 RPS25 RPS12 CHMP1B DHFR INPP5A HGSNAT EFCAB7 MPV17 HS3ST1 RPL22 NDUFS3 RPS15A ACYP2 CSNK1G1 SMARCA2 CDC27 XXYLT1 RPL18A MAD2L2 CDK2AP1 ACADL AGXT SSH2 IQSEC1 IPPK NEDD4 RAD51 PPIP5K1 PEX11G CPSF7 RAB11FIP2 FOXO4 M6PR TNN FLNB PSD3 GNA13 POFUT2 MAPK12 DLL4 SMAD2 TIAM1 PTCH1 MAX
